Source: Rummagene, which extracts columns of genes from supplementary tables. Genes are given as human symbols even where the study used another organism, and not in the table's order.

Genes (6): CDC73, CDCP1, CDH13, DISC1, PIK3C2G, RET
Column: 1471-2164-12-S3-S23.nxml--Gene; 1471-2164-12-S3-S23.pdf-0-Gene; 1471-2164-12-S3-S23.pdf-2-Gene
Caption: in regions that have been linked to hyperlipidemia and myocardial infarction in GWASs (Table **2**)  Description and related literature of identified CVNRsCDC73DISC1CDCP1RETPIK3C2GCDH13

Paper: PMC3333183
